Paper: PMC7582243 (part 2 of 2)
Gene lists read by software from the paper's tables and supplementary files (Rummagene). Names were converted to human gene symbols, whatever the organism studied; row order is not kept.

Column: ijms-21-07368-s001.xlsx-S8-Unnamed_4
Caption: Click here for additional data file
Genes (279): ACSL4, STX12, INO80, AFF4, MAP3K7, RAI14, SGK1, PDE4B, MEF2C, SYT1, ADGRA2, NADK2, TMPO, BORA, NUAK1, ATP2A3, ANO3, GSPT1, PCDHAC2, MMGT1, TRIL, KMT5B, NFASC, UBN1, CDK19, PTPN21, PIEZO2, DGKH, MIER3, SLC6A17, SLC25A42, TIAM1, SRGAP1, AHR, AUH, NHSL3, NCALD, IQSEC3, KBTBD8, ZFPM2, SZRD1, ATP11C, BRWD3, NR5A2, GPM6A, ST6GALNAC3, GIPC3, CELSR2, LUZP1, UNC80, ZNFX1, C5orf47, AKAP11, DICER1, ADARB1, DENND1B, MAP1A, C3orf70, ARGLU1, IDE, NR2C2, ZBTB34, B3GLCT, NUP50, JPH3, FBN1, KCNA4, GATAD2B, SYNJ1, RSBN1, PCDHGC3, CASK, NPTN, ARMC1, KIF2A, IL13RA1, LSM14A, ANK3, DDX6, DAB2, UBN2, FOXC1, TRIM33, HIPK3, CLCN3, GRIK2, ARHGAP12, CAB39, DCUN1D4, STEAP2, CNOT6L, SPRED2, PANK3, PLPPR4, LZTS3, WNT7A, LRCH2, NFIA, ZBTB4, PTPN4, HAS2, MECP2, DPH3, PCNX1, RFX4, SLAIN1, MXD1, UBE2Z, OSBPL6, SUN2, CELF3, TBC1D15, FLOT2, CDCA4, RBPJ, LRRC28, TNPO1, RAB1A, GXYLT1, IRF4, ABHD13, FHDC1, ABCE1, ABHD17C, MYEF2, ARL13B, ANKIB1, SLF2, B4GALT6, SLIT2, ABI1, NEUROD1, ZEB1, ACTB, BOK, DEF8, WNT7B, GPAM, PHF20L1, SLC41A2, NEXMIF, CAND1, LIN28B, CROT, GABRA1, PURG, FAM234B, HSPA4L, ADIPOR2, HADHB, PHF19, DDA1, ZFHX4, RECK, PELI1, SLC40A1, EPHA4, SNPH, TET3, TNRC6A, PLEKHB2, TMED5, SMARCAD1, EIF5, LRRTM2, PDE7B, STK40, DIAPH2, NACC2, SESN3, DUSP3, AP3M1, CDKN1B, YIPF6, PAPPA, ERCC6, TMEM170B, DCP2, TASOR2, INTU, HAPLN1, KRIT1, AKIRIN1, USP9X, HHIP, GAB1, PDE4D, GLCE, TRIM8, SEC24C, ZBTB44, RNGTT, FBXL5, ZC3H12C, ZNF367, CERS6, TCF12, ZDHHC15, PKD2, YEATS2, GRIP2, SEMA6D, NOVA1, MYCN, SLC1A3, PDE7A, MTMR3, L3MBTL3, ZEB2, FAM222B, ARID4B, ETNK1, PXDN, USP33, PEX5, CPEB3, WDR47, ADGRB3, SF1, NAA15, ZFYVE26, REEP1, KCNA6, RAB9B, RNF112, ARHGAP6, TSLIG2, LHFPL6, SLC9A1, MYBL1, COL3A1, ZNF32, FAM76A, MFAP3, MIER1, HNRNPU, SLC13A3, AMFR, DIRAS2, RNF111, SNX4, STRADB, CTTN, VASH2, MYB, HOXA9, CUL3, CAMSAP2, ATP8A1, SOS2, CLVS1, PANX2, VAMP2, ABCA1, AGFG1, ZNF138, PPP4R4, GDF10, PI15, TRIP12, SRSF6, LDLR, WASL, RPS6KA5, CPNE8, CLIC5, NFYA, PLEKHG3, ABCB7, ELOC, ZNF800, BDNF, NEK6, FAIM, PDCD1LG2, WASF3, SLC39A9, EYA4, MPZL2

Column: ijms-21-07368-s001.xlsx-S8-Unnamed_6
Caption: Click here for additional data file
Genes (109): GCG, PCDHGC3, SLC25A42, STK40, GABRA1, PCDHAC2, TIAM1, YIPF6, HOXA9, SLC9A1, ATP8A1, SLC2A12, TMEM132E, PTPN21, MYBL1, SRGAP1, IL13RA1, ATF6B, BDNF, FHDC1, TNPO1, ZBTB6, TMEM170B, PCNX1, TRIM33, DCP2, ABHD13, NAA60, ZNF32, RBPJ, RAI14, B3GLCT, KCNA6, SRSF6, DAB2IP, MFAP3, PEX5, PELI1, ANK3, RECK, PURG, LHFPL6, MEF2C, CEP135, GRIP2, CAB39, ZNF367, SLC37A4, GDF10, SNPH, PDE10A, PANK3, YEATS2, MR1, AMFR, CDKN1B, MAP1A, ZEB1, PLCB1, SNX4, NR5A2, ZDHHC15, LRRC28, PLPPR1, ARHGAP6, RAB1A, PLEKHO2, CTTN, KRIT1, HIPK3, LZTS3, SLC6A17, DEF8, CPEB3, VAMP2, DDA1, GATAD2B, ELOC, ACTB, NOVA1, BTAF1, CLIC5, XKR7, TGOLN2, UBE2Z, TCF12, ZBTB34, UBQLN4, NCALD, NADK2, ZEB2, DIRAS2, AGO1, NFASC, JPH3, SLC39A9, CAMSAP2, VASH2, HNRNPU, PBX3, WNT7B, WASF3, DUSP3, TSLIG2, MECP2, SLIT2, CAPN5, RELT, RAB18

Column: ijms-21-07368-s001.xlsx-S8-Unnamed_8
Caption: Click here for additional data file
Genes (343): SHISA7, MR1, ZFHX4, SEMA3E, SLC37A4, DIAPH2, JPH3, YEATS2, NPC1, TRABD2B, ABCB7, RFX7, DCP2, ARHGAP28, FBN1, FMOD, UNC80, NPTX1, ARHGAP26, GULP1, ANKRD13A, MFAP3L, VASH2, RBM27, UBE2Z, RAB9B, ZSWIM6, NUP50, PLPPR4, RAB18, CTBP1, SLAIN1, MYB, EPHA4, STAU1, REL, SMPX, ARID1A, PTPN12, TNPO1, SCN2A, MAT2B, UBE3A, ZNF521, CUL2, CROT, FMR1, NT5E, MOB4, PCDH17, COL3A1, SLC6A17, ELFN1, RASSF5, FNDC3A, PCDHAC2, ZBTB4, DCUN1D4, ZNFX1, SLC2A12, VAMP2, HAS2, CDC73, GAB1, ZBTB34, IRF2, AP1S2, CHIC1, SZRD1, ZCCHC14, EIF5, KAT6A, GATAD2B, ZNF800, OTUD7B, ZFPM2, LRCH2, ATF6B, B4GALT6, PTPN9, SNPH, PHF19, BNIP3, RAB22A, L3MBTL3, STK17B, TRIM33, GSPT1, LRRC28, NR5A2, DUSP3, EN1, SNX25, NFIA, ANO3, LZTS3, ATRNL1, PEX5, MECP2, MIER1, SLC9A1, GABRA1, ZEB1, STK40, ST6GALNAC3, FBXO11, NFE2L2, TMEM108, GXYLT1, CCNT2, PELI3, SERTAD4, SLC12A2, ZFYVE26, ARMC1, CLVS1, NCK2, NOVA1, NPAS3, SH3RF1, WASF3, UBQLN4, C9orf72, FBXL5, MDFIC, GOLM2, CPSF2, CLIC5, WDR7, PDE10A, DICER1, ANKRD44, PEX10, UNC5D, EED, TPK1, AGO1, RNGTT, ZDHHC15, JAG1, SGK1, MDGA2, WNT7B, TMEM41B, IL13RA1, ARID4B, CGGBP1, HNRNPU, CELSR3, ATP8A1, LDLR, ACTB, HADHB, NHLRC2, KMT5B, HACD3, ARID2, PDCD1LG2, ATP11C, PHTF2, LRP2, NFASC, DNAJB9, TCF7L2, SLC9A2, EIF4G2, THAP1, ATP6V1B2, CDCA4, MCAM, AHR, PITX2, LHX8, ABCA1, IRF4, MYBL1, BLCAP, SMG1, TCF12, MEGF11, MAP2K4, SUN2, EEA1, LUZP1, ZMYM4, KLHL20, HOXA5, MTMR3, GTF2I, NR2C2, ELAPOR2, CEBPB, PCDHGC3, ERCC6, CEP135, SRGAP1, FBLN7, SLC12A6, SLC12A5, TLE4, IDE, SLIT2, PPP6R3, RESF1, PTPN4, SPEN, ZEB2, JPH1, ABHD13, RELT, EFR3A, PXDN, YIPF6, CREBRF, DDA1, SOS2, PBX3, FOXC1, PARP8, GCG, EGR2, SRSF6, MXD1, RSBN1, MAP1A, USP28, AFDN, AFF4, HLCS, ADIPOR2, BRWD3, ARMC8, NEXMIF, NLK, PLEKHM3, CDKN1B, ZNF32, HHIP, AGFG1, AMFR, PDZD2, EYA4, RECK, SMURF2, PANK3, ZMYND8, ARHGAP6, NHSL3, B3GLCT, DDX6, SMARCAD1, ELAVL2, ZNF275, TSLIG2, POLR3E, AKAP7, DGKH, CNPY2, SELENOI, SLC25A42, APPL1, RAB1A, USP33, PDK1, TSN, PRKAR2B, CYTH1, CUL3, HIPK3, ALDH1A3, ZBTB6, RNF111, DIRAS2, FBXW7, MIER3, SYNJ1, GIPC3, ADGRA2, ATAD2B, PKD2, AKIRIN1, YAF2, SLF2, GPAM, ARL13B, PAPPA, LSM14A, TNRC6A, ZBTB10, PTPN21, UBR3, ELOC, FHDC1, UBE2G1, AP3M1, ANKRA2, CLCN3, RIN2, MED13, TGOLN2, SLIT3, PLPPR1, ADGRB3, ZBTB26, XKR7, C11orf58, NPTN, LUC7L3, SLC40A1, ARHGAP36, SF1, SLC13A3, CAPN5, RSF1, IQSEC3, CDK19, HOOK3, TMEM170B, CHRNB2, IGSF3, PDZK1IP1, PAX2, MEF2C, RPS6KA5, UBN2, CHD9, ADARB1, VDAC1, CD69, FEZF2, KBTBD8, GLCCI1, GRIP2, TEK, PTCD3, LHFPL6, TET3, DEF8, CLOCK, HIBADH, GDF10, UBE2K, CADM2

Column: ijms-21-07368-s001.xlsx-S8-Unnamed_10
Caption: Click here for additional data file
Genes (252): CNOT6L, DDA1, NEXMIF, SPRED2, EN1, CDKN1B, RASSF5, AFDN, NFASC, SLC12A5, GABRA1, GTF2I, NFYA, PARP8, MAP1A, ARHGAP36, NLK, GPBP1L1, SF1, PLPPR1, SOCS5, MR1, HIBADH, MOB4, RAB18, LSM14A, ZNF800, CLCN3, PPP6R3, SYNJ1, BRWD3, CD69, LRTOMT, AFF4, RNF111, AKAP11, VDAC1, CUL2, PDE4B, ABHD13, WNT7B, SLC2A12, PTPN4, SH3RF1, ZNFX1, DIRAS2, CUL3, CADM2, MAP2K4, ELAPOR2, STAU1, SLC9A1, ZNF32, CEP135, RFX7, ANKRA2, PDCD1LG2, GAB1, HNRNPU, PKD2, LIN28B, SNPH, NUP50, RUNX1, GRIP2, CELSR3, NACC2, CNPY2, MEF2C, PANK3, ZFYVE26, RPS6KA5, LHX8, GULP1, STK17B, PPP4R4, HS3ST5, SEMA3E, CROT, GPAM, FAM234B, ABCB7, FAIM, NPTX1, UNC5D, UBL3, ARMC1, RSBN1, ANO3, DNAJB9, MDFIC, ATP8A1, WDR7, SLC25A42, YAF2, SESN3, RESF1, RAB9B, PCDHGC3, FEM1C, PLPPR4, CLIC5, ZCCHC14, MXD1, MDGA2, SZRD1, CEBPB, SOS2, NPTN, UBN2, YEATS2, SCN2A, SLAIN1, SLC6A17, TMED5, IL13RA1, MIER3, PDE7A, USP33, SLC40A1, TCF7L2, EED, PDE10A, AKIRIN1, JPH1, PLEKHM3, LZTS3, TMPO, CGGBP1, GIPC3, NT5E, ZBTB6, LDLR, RNF169, MIER1, SLC12A6, FRMD5, LATS2, CAND1, ARMC8, GDF10, IQSEC3, SLIT2, UBE2G1, ZNF521, ZSWIM6, PHTF2, GXYLT1, UBE2Z, SGK1, FBXW7, LRCH2, CYTH1, SMARCAD1, DICER1, IRF2, TCF12, UBE3A, EEA1, TSLIG2, FBXO11, SMURF2, GCG, SLC37A4, TRIL, AGFG1, MECP2, DEF8, TPK1, YOD1, AMFR, DCUN1D4, SRGAP1, B4GALT6, ETNK1, KLHL20, NPAS3, PCDH17, ARL13B, HHIP, RAB11FIP2, SPSB1, RICTOR, FHDC1, CAB39, OXR1, FBLN7, GATAD2B, ATP6V1B2, NHSL3, EREG, CPSF6, MAT2B, GSPT1, SNX25, PLEKHG3, NR2C2, FMR1, CDC73, SELENOI, TNPO1, USP28, SEMA6D, PBX3, STX12, CYBRD1, SMG1, PTPN9, CAPN5, NOVA1, NHLRC2, ZNF138, SLF2, SUN2, ZDHHC15, SHISA7, TGOLN2, ACTB, CLOCK, ADARB1, VAMP2, STK40, BORA, PEX5, AUH, JAG1, YIPF6, EFR3A, RAB1A, SLIT3, SRSF6, KBTBD8, CCNT2, SERTAD4, DDX6, EPHA4, PDK1, OTUD7B, RNGTT, TNRC6A, NEK6, CDK19, FBXL5, LRRC28, SNX4, ARID4B, EYA4, ANKRD44, INTU, RSF1, ST6GALNAC3, AQP4

Column: ijms-21-07368-s001.xlsx-S8-Unnamed_12
Caption: Click here for additional data file
Genes (157): SYNJ1, MIER3, YEATS2, XKR7, TET3, SLC2A12, DCUN1D4, B4GALT6, NPTN, SNPH, UBN2, CLIC5, LDLR, HADHB, TGOLN2, LRRC28, SLC37A4, GDF10, SUN2, ADARB1, RAB18, STK17B, FBXL5, COL3A1, ARHGAP36, FBXW7, UBQLN4, AKIRIN1, LSM14A, ACTB, GATAD2B, SERTAD4, CDK19, YAF2, ANO3, MR1, ERCC6, DDA1, PDE10A, SLC40A1, SLC12A5, PTPN9, PBX3, LZTS3, EFR3A, USP28, YIPF6, RESF1, CROT, SLF2, GCG, ABCA1, MECP2, LUC7L3, ATAD2B, GSPT1, AP3M1, CADM2, GULP1, DNAJB9, ST6GALNAC3, AGO1, SHISA7, GIPC3, CAPN5, ATF6B, DEF8, PXDN, TNPO1, RFX7, RPS6KA5, ZDHHC15, LIN28B, ARMC8, ZFYVE26, AGFG1, DICER1, MAP1A, NEUROD1, IQSEC3, MFAP3L, CD69, TCF7L2, AKAP7, SZRD1, NHSL3, ZBTB6, TSLIG2, PITX2, BRWD3, IL13RA1, SMARCAD1, SH3RF1, NR2C2, ARL13B, PHF20L1, SOS2, APPL1, JPH3, ZNF275, WNT7B, HNRNPU, ATP8A1, SLIT2, AFF4, FHDC1, EPHA4, NFIA, MXD1, KAT6A, DIRAS2, RELT, ARMC1, GAB1, KBTBD8, GXYLT1, DGKH, PELI3, ARID4B, FBN1, SRGAP1, NOVA1, NPAS3, OTUD7B, ABHD13, NFASC, CUL3, CYTH1, SLC25A42, VDAC1, CEP135, VAMP2, ZNFX1, PTPN4, PLPPR1, EYA4, RBM27, PCDHAC2, PEX5, PCDHGC3, MEF2C, ABCB7, PCDH17, ZNF800, PDCD1LG2, GRIP2, JPH1, PKD2, UBE2Z, STK40, NLK, SLC9A1, HAS2, GPAM, SLC6A17, PTPN12, ZNF32

Column: ijms-21-07368-s001.xlsx-S8-Unnamed_14
Caption: Click here for additional data file
Genes (226): HIPK3, AKIRIN1, KMT5B, MECP2, ARL13B, RAI14, TSLIG2, DCUN1D4, PHTF2, ZNF32, SNX4, FBXL5, ARMC1, PCDHAC2, WDR7, CDKN1B, USP33, RFX7, AUH, SLC37A4, HNRNPU, NR3C1, WASF3, ST6GALNAC3, ZEB1, SHISA7, PKD2, NR5A2, MIER1, NUP50, LZTS3, PTPN21, TPK1, IRF4, EPHA4, CAB39, PAPPA, LHFPL6, AFF4, CELSR3, SLC9A6, LRRC28, IPO7, ADGRA2, CNPY2, TNPO1, SESN3, PTCD3, ZDHHC15, PDE4B, LDLR, ZNF367, CDK19, ELOC, MTMR3, ZBTB34, JPH3, PURG, TCF12, PANK3, SLC6A17, YIPF6, C3orf70, TMPO, PEX5, KCNA4, SGCZ, PCDHGC3, IQSEC3, HHIP, PIEZO2, DGKB, DUSP3, GIPC3, AKAP11, SRGAP1, B4GALT6, SEMA6D, CPEB3, L3MBTL3, CLCN3, RBPJ, NPTN, AGFG1, VAMP2, RAB1A, NFASC, SLAIN1, B3GLCT, NEK6, AMFR, MAP1A, CGGBP1, SUN2, SNPH, ARMC8, STX12, STK40, GULP1, SCN2A, IL13RA1, DDA1, NACC2, PDE4D, UBN2, ZBTB6, ANO3, TNRC6A, DEF8, ABCB7, GABRA1, ATP11C, DDX6, AP3M1, MR1, SLC12A6, SEMA3E, FOXC1, RECK, CLIC5, PHF19, HMGB3, BORA, DICER1, YAF2, ATP8A1, KLHL20, LSM14A, NHSL3, LUZP1, SOS2, PTPN4, GSPT1, ANKRD44, ZNF800, ZNF644, UNC80, PTK7, PCDH17, MEF2C, VASH2, GXYLT1, RALGAPB, MXD1, SZRD1, TMEM170B, ZNFX1, UBE2Z, TCF7L2, CDCA4, SLIT2, ANKRA2, ZCCHC14, GLCE, EED, PLEKHB2, PELI1, FAM234B, ELAPOR2, MIER3, GAB1, ZEB2, GRIP2, KRIT1, PXDN, PDK1, PDCD1LG2, WASL, RPS6KA5, ZBTB44, ARID4B, GPAM, NT5E, CUL3, PDE10A, ADARB1, SH3RF1, MYBL1, ZFHX4, GDF10, SLC40A1, SLC25A42, SLC13A3, TMED5, KBTBD8, TIAM1, HAS2, STAU1, TRIL, GATAD2B, WNT7B, CEP135, CADM2, RESF1, ACTB, STK17B, ALDH1L2, SGK1, BRWD3, PREX2, ARHGAP6, SLC9A1, NR2C2, SLF2, TRIM33, EYA4, INTU, CDC73, DIRAS2, CNOT6L, PPP4R4, ZNF138, CAPN5, UBE2G1, ZFYVE26, PLEKHM3, EEA1, LHX8, SYNJ1, FHDC1, RNF111, CLVS1, DCP2, YEATS2, PDE7A, SMARCAD1

Column: ijms-21-07368-s001.xlsx-S8-Unnamed_16
Caption: Click here for additional data file
Genes (325): BLCAP, ELAVL2, CUL2, ABCB7, GXYLT1, FOXC1, WDR7, CDK19, BORA, DDA1, MDFIC, PANK3, TRHDE, TPK1, USP46, EED, STX12, ZNFX1, CCN2, SH3RF1, ATOSA, LDLR, JAG1, NEK6, YIPF6, RBM27, UBE2G1, CLOCK, CYTH1, ELL2, MAP2K4, RECK, GLCCI1, SLF2, SESN3, TMEM41B, SHISA7, TMPO, FAM234B, CROT, PDZK1IP1, L3MBTL3, ATP6V1B2, COL3A1, MIER1, CYBRD1, KMT5B, MAP7D1, UBQLN4, DEF8, PLPPR4, KBTBD8, PJA2, WNT7B, TRIL, SLC25A42, GULP1, FLRT2, MECP2, CREBRF, CUL3, GRIP2, ID4, ST6GALNAC3, RNF111, INO80, IKZF5, ELAVL1, ZEB1, NPC1, TRIM33, SZRD1, USP28, HBP1, SMARCAD1, COL5A1, C9orf72, LHFPL6, SMPX, ZCCHC14, TNPO1, GTF2H1, NUP50, LRCH2, GATAD2B, EPHA4, BNIP3, HIPK3, EEA1, AGO1, TSN, FBXW7, RELT, WASF3, KCNK2, SLC12A6, CD69, RAB22A, CEP135, RAB1A, SRGAP1, AP1S2, SCYL2, PDE7A, XKR7, ZNF138, STK17B, HACD3, DDX6, RAB9B, DCUN1D4, ADARB1, PKD2, PDE4D, YOD1, SLC40A1, PHC3, ATF6B, SPRY2, FMOD, ARHGAP36, CLVS1, CLCN3, TET1, NEXMIF, SLC12A5, ARL13B, FBN1, EPC2, SYNJ1, SLC26A3, SOS2, TET3, SMURF2, SNPH, AKIRIN1, ZBTB26, PELI3, CTBP1, ANKRD44, JPH3, MEGF11, PDK1, ATAD2B, MPDU1, RALGAPB, AUH, MXD1, AP3M1, ZNF32, WASL, TCF12, CCNT2, ARMC1, DCX, AGFG1, B3GLCT, LUC7L3, MOB4, TAF5, ANO3, BLID, SEMA3E, ARID2, TTPAL, PTPN4, ZNF275, PRICKLE2, NACC2, ATP11C, CADM2, ZNF800, UBE2Z, PLPPR1, DNAJB9, MEF2C, YAF2, CLIC5, KCTD9, PTPN21, TRABD2B, CPSF2, STK40, FBXL5, PDE10A, BRWD3, GCG, SF1, RPS6KA5, CHST4, RASSF5, IQSEC3, NCK2, PRKAR2B, CDKN1B, ABHD13, TNRC6A, EIF4G2, AQP4, NR2C2, EFR3A, PDCD1LG2, ACOX3, ZEB2, ABCA1, GIPC3, PBX3, KLC4, LATS2, ATP8A1, SLIT2, SMG1, ANKRA2, ACTB, YTHDF3, MDGA2, LZTS3, COL5A3, TMED5, PPP4R4, GDF10, CNPY2, EGR2, SCN2A, EHF, NPTN, JPH1, SNX25, FIBIN, GSPT1, ARMC8, PTCD3, AMFR, IL13RA1, YEATS2, SLC9A1, STAU1, RFX7, SLC4A8, CGGBP1, PDE4B, VAPA, ZDHHC15, EREG, PHTF2, ARID4B, ADGRA2, AFF4, POLR3E, STAG2, EYA4, PCDH17, GABRA1, VASH2, INTU, KANK2, ARHGAP26, GAB1, DICER1, TCF7L2, HADHB, HNRNPU, DIRAS2, CAB39, LHX8, IRF2, SLAIN1, TMEM108, CELSR3, TSLIG2, ARFGEF1, NFASC, PLEKHM3, PCDHGC3, NT5E, ZNF521, GPAM, NPAS3, TMED2, PEX10, NHSL3, PBX1, NLK, GTF2I, MAT2B, AKAP11, ZFYVE26, PEX5, ELOC, SYF2, TIMM17A, SUN2, B4GALT6, AFDN, CNOT6L, ALDH1A3, SNX4, KLHL20, UBN2, SLC6A17, RNGTT, SERTAD4, LSM14A, OTUD7B, PTPN9, ANKRD13A, RAB18, VAMP2, OXR1, TGOLN2, SLC2A12, CDC73, VDAC1, LRRC28, MIER3, SEMA6D, ARHGAP6, ELFN1, RESF1, MAP1A, SLC37A4, NR5A2, FMR1, ZBTB6, LARP6

Column: ijms-21-07368-s001.xlsx-S8-Unnamed_18
Caption: Click here for additional data file
Genes (367): PLEKHG3, NUP50, AFF4, SLC4A8, MED13, ADGRA2, SH3RF1, SYT4, TMEM108, TRABD2B, POLR3E, EFR3A, SSBP3, LUC7L3, ZNFX1, CELSR3, ALDH1A3, SLC2A12, PTPN21, PCDH17, ZNF32, NFYA, UBE2Z, RBMX, SLC37A4, CLOCK, HAPLN1, ADARB1, LRRC28, SLC40A1, LZTS3, CLCN3, ZEB1, ELAVL2, RFX7, USP28, EED, ANO3, SCN2A, NPC1, ATP6V1B2, EIF5, STX12, CAB39, TGOLN2, FAIM, EYA4, GRIP2, KBTBD8, CEBPB, CUL3, KLC4, B3GLCT, DCX, PDCD6IP, SOS2, EPC2, TMED5, BLID, GPM6A, DNAJB9, ZFPM2, ATP2A3, CYTH1, BRWD3, TASOR2, CLIC5, GXYLT1, KMT5B, MYB, DIAPH2, RNGTT, KLHL20, NR5A2, RECK, FMOD, TRHDE, RNF111, STAG2, NR3C1, CNPY2, MSR1, ARID2, OTUD7B, PBX3, BNIP3, IRF2, LRTOMT, RESF1, FEZF1, ZFYVE26, CEP135, PPP6R3, PHC3, C9orf72, SGK1, ATP8A1, ZSWIM6, ARID4B, MECP2, EN1, ZBTB4, HAS2, SLIT2, PXDN, HHIP, ARMC1, NEK6, ABCA1, MDFIC, SESN3, RNF112, TSN, AGO1, ZNF275, IL13RA1, CDK19, VAPA, IDE, NUAK1, ARHGAP6, SLAIN1, CCNT2, DEF8, FBXL5, RAB9B, HNRNPU, TCF12, CROT, EPHA4, LHX8, PIEZO2, DACT1, UBE3A, FAM222B, DICER1, HS3ST5, DUSP3, SMPX, TMEM170B, NR2C2, NEUROD1, RASSF5, TMEM41B, ZDHHC15, SHISA7, AUH, SLC9A1, C20orf96, INTU, HIPK3, FLRT2, PEX10, GPAM, ZBTB34, SELENOI, IQSEC3, PDZK1IP1, STK17B, RAB22A, MEGF11, SLC6A17, HADHB, ZCCHC14, FRMD5, RSBN1, PARP8, MAP1A, PKD2, MAT2B, BDNF, CNOT6L, GAB1, TNF, TCF7L2, VAMP2, ZC3H12C, PDE7B, NFASC, ABHD13, GLCCI1, AP3M1, CPSF2, NPAS3, NEXMIF, ZNF521, PDE4D, UBN2, USP9X, GDF10, ADGRF4, PURG, ID4, SLC12A6, ARHGAP36, SLF2, ZNF138, EREG, NPTN, SMURF2, AKAP11, VDAC1, MOB4, CDKN1B, VASH2, EGR2, AFDN, SMG1, TPK1, AKIRIN1, CD69, PEX5, UBE2L3, ACTB, RAI14, ABCB7, NT5E, RSF1, RALGAPB, B4GALT6, YEATS2, XKR7, SHCBP1, SZRD1, ARHGAP12, WASL, ELOC, UBA2, RAB18, YAF2, ANKRD13A, MYH10, PHTF2, AHR, PLPPR1, ZEB2, SMARCAD1, ARMC8, STAU1, BORA, SLC41A2, SUN2, ZBTB6, DCUN1D4, SRSF6, TMED2, NOVA1, ZNF800, GSPT1, SEMA6D, ADIPOR2, TSLIG2, STEAP2, SYF2, MAP2K4, YOD1, UBE2G1, GCG, ANKRA2, PCDHGC3, SYNJ1, STK40, SPRED2, PANK3, DCP2, SNX18, HIBADH, ST6GALNAC3, SNPH, MAP7D1, OXR1, JPH3, LIN28B, SLIT3, MYBL1, LSM14A, LHFPL6, YIPF6, FMR1, NLK, GIPC3, FAM234B, CADM2, ZBTB26, HACD3, DDX6, GLCE, CREBRF, PTPN9, NACC2, DDA1, UBQLN4, RPS6KA5, DIRAS2, ELFN1, USP46, CCN2, CYBRD1, TNRC6A, CDC73, AGFG1, TRIM33, GULP1, EIF4G2, TRIL, CPNE8, CAND1, MEF2C, RAB1A, HCFC1, PLEKHM3, CTBP1, JAG1, PDK1, ANKRD44, PDE10A, ARHGAP26, RBM27, SEC24C, JPH1, KCNA6, YTHDF3, IKZF5, SEMA3E, SCYL2, SLC25A42, TNPO1, WNT7B, MIER1, MIER3, NHSL3, ARFGEF1, PELI3, C3orf70, GABRA1, NHLRC2, SRGAP1, EEA1, CUL2, ARL13B, PDZD2, CGGBP1, AQP4, GTF2I, WDR7, AP1S2, SLC12A5, FBXW7, PDE7A, PPP4R4, PLPPR4, ABI1, ADGRB3, L3MBTL3, GATAD2B, USP33, RELT, LATS2, WASF3, SERTAD4, PDCD1LG2, TIMM17A, MXD1, SF1, PTPN4, ATF6B, ELL2

Column: ijms-21-07368-s001.xlsx-S8-Unnamed_20
Caption: Click here for additional data file
Genes (373): CROT, GTF2H1, ADIPOR2, DUSP3, NFYA, GABRA1, CLIC5, UBN2, HHIP, ETNK1, JARID2, PLPPR1, PHC3, RBMX, PCNX1, ARHGAP12, EXPH5, ANKRD44, TBC1D1, ABCA1, YAF2, ACOX3, TRIM33, HNRNPU, EED, EEA1, EFR3A, STK17B, DDA1, C3orf70, ZNF521, AGO1, ACTB, RBM27, NEUROD1, UBE2G1, STK40, CADM2, SSBP3, CUL2, SLC25A42, GTF2I, ANO3, ADARB1, RNGTT, SRSF6, PLEKHB2, HCFC1, SCN2A, ZFHX4, KBTBD8, EYA4, IRF4, ZFPM2, FRMD5, WASL, DAB2, PDCD1LG2, AHR, SRGAP1, FBN1, ARID4B, ZBTB34, RNF111, SLAIN1, TNRC6A, ELL2, CEP135, BACH1, PDZK1IP1, NAA15, UBN1, CAB39, SHCBP1, NHLRC2, MECP2, SUN2, ABHD13, YIPF6, ZNF652, FAIM, DEF8, KLHL20, INTU, USP33, SLC39A9, MFAP3, RECK, SYNJ1, NUP50, MYBL1, GRIP2, SPRED2, ATAD2B, CPNE8, WDR7, TMED2, ZNF367, LHX8, CDK19, VASH2, CCNT2, HIPK3, DCUN1D4, ZNFX1, SLC2A12, LZTS3, AKIRIN1, MXD1, C2CD5, CDCA4, UBE2Z, GPM6A, PLEKHM3, GSPT1, SELENOI, PROX1, LRTOMT, NECTIN3, SLC12A6, LRRC28, LHFPL6, DIRAS2, TRIL, CELSR2, NOVA1, DGKB, PDE7A, MAT2B, TSN, STAU1, NADK2, NR5A2, PBX3, CCN2, WNT7B, ARL13B, HOXA9, AFDN, IQSEC3, ZNF800, NR2C2, KRIT1, SEC24C, PAPPA, GAB1, CNPY2, SF1, GLCE, ZNF138, ZIC3, BLID, ZFYVE26, TMEM108, SCYL2, ABCB7, PKD2, CNOT6L, WASF3, SH3RF1, CDC73, NHSL3, STAG2, DICER1, PHTF2, DGKH, ACSL4, VAMP2, SHISA7, PTCD3, ZNF32, MDGA2, LUZP1, C9orf72, SLC6A17, SMARCAD1, PTPN21, STRADB, TMED5, B4GALT6, NCALD, ZEB2, CTTN, ANK3, PDE4D, FGFRL1, ZNF281, KCNA4, NT5E, FEZF1, ABCE1, ZBTB4, PURG, TSLIG2, IDE, MPZL2, ARHGAP26, CELSR3, IL13RA1, TMEM170B, NFIA, TNF, AP3M1, ATP6V1B2, MAP2K4, ELOC, SLF2, FBXO3, EREG, HS3ST5, GIPC3, B3GLCT, RFX7, KLC4, ATP2A3, UBA2, FNDC3A, COL3A1, FMR1, NFASC, RBPJ, PDK1, PCDHGC3, SMG1, RAB18, SZRD1, ITGB1, PIEZO2, MIER3, BDNF, ANKRA2, SLC4A8, EGR2, ST6GALNAC3, GPAM, GXYLT1, YEATS2, LSM14A, MYB, RAB9B, MAP1A, TET3, NPTN, FLRT2, SNX18, HADHB, NUAK1, RESF1, ADGRB3, PPP6R3, SLC40A1, GDF10, TIAM1, GCG, SLC9A1, TASOR2, AGFG1, FHDC1, SOS2, ZMYND11, HSPA4L, KCNA6, NR3C1, PPP4R4, GULP1, PDE10A, IRF2, ZBTB44, ERCC6, BRWD3, DIAPH2, NEK6, ANKRD13A, USP9X, FAM234B, AP1S2, DNAJB9, MTMR12, MSR1, VAPA, NACC2, RAI14, PDE5A, SEMA3E, SNPH, RSBN1, ZDHHC15, ZEB1, RPS6KA5, MEF2C, TCF12, RAB22A, LATS2, PHF19, ATF6B, IKZF5, CGGBP1, FBXW7, CLOCK, CAND1, CLCN3, SMURF2, CPEB3, MTMR3, CD69, STX12, SLIT3, FBXL5, UNC80, SLC37A4, NLK, SLC13A3, HAPLN1, ATP8A1, EPHA4, SESN3, RALGAPB, PCDH17, OXR1, FAM222B, TGOLN2, MMGT1, C20orf96, GATAD2B, TNPO1, HIBADH, RELT, ZC3H12C, AKAP11, DCX, DDX6, AFF4, DACT1, PLEKHG3, TPK1, RAB1A, LRRTM2, PDCD6IP, MOB4, EIF5, ADGRF4, PELI3, KCNK10, SLIT2, ARMC1, ZSWIM6, DCP2, PEX5, PELI1, CUL3, ID4, MIER1, SEMA6D, SLC38A2, NRARP, ARHGAP6, CDKN1B, ZCCHC14, USP28, PANK3, ARMC8, CAMSAP2, TIMM17A, SLC12A5, EPC2, AUH, BORA, AQP4, PTPN4, CACNA1H, LUC7L3, SGK1, ZBTB6
